Paper: PMC11452470
Source: Rummagene, which extracts columns of genes from supplementary tables. Genes are given as human symbols even where the study used another organism, and not in the table's order.

Column: 12031_2024_2266_MOESM2_ESM.xlsx-Clinical_table_22024-Family_ID
Genes (9): F5, F3, F10, F9, F8, F2, F7, F12, ATP5PF
